Paper: PMC7506100
Source: Rummagene, which extracts columns of genes from supplementary tables. Genes are given as human symbols even where the study used another organism, and not in the table's order.

Column: fgene-11-00919.nxml--Gene
Genes (23): ADAMTS6, ANKH, BGLAP, BGN, COL1A1, COL1A2, COL3A1, DKK3, ENPP1, FBN1, FBN2, FMOD, GAPDH, MGP, MMP2, NPPA, NT5E, RUNX2, SMAD2, SPP1, TIMP1, TNFRSF11B, YWHAZ
